Source: Rummagene, which extracts columns of genes from supplementary tables. Genes are given as human symbols even where the study used another organism, and not in the table's order.

Genes (20): GJB1, GJB5, GJB7, GJD3, GJA9, GJA4, GJC2, GJD2, GJD4, GJC3, GJB6, GJB2, GJC1, GJA3, GJA8, GJA10, GJB4, GJA5, GJB3, GJA1
Column: 41467_2025_62486_MOESM8_ESM.xlsx-Fig_2d-Unnamed_1

Paper: PMC12368202 (part 3 of 3)
